Paper: PMC8496708
Gene lists read by software from the paper's tables and supplementary files (Rummagene). Names were converted to human gene symbols, whatever the organism studied; row order is not kept.

Column: KAUP_A_1827779_SM1782.docx-3-Assay_name_1
Caption: Supplemental Material  Click here for additional data file
Genes (17): ACTB AMBRA1 ATF3 ATG10 ATG12 ATG16L1 ATG3 ATG5 ATG7 BECN1 GABARAP HNF4A PIK3C3 SMAD9 SQSTM1 ULK1 UVRAG
